Paper: PMC13358818
Source: Rummagene, which extracts columns of genes from supplementary tables. Genes are given as human symbols even where the study used another organism, and not in the table's order.

Column: v1.xml-Table_2-Gene; v2.xml-Table_2-Gene
Genes (5): BEND7, FLT3LG, GTF3A, NFATC1, SLC7A11

Column: NIHMS2190296-supplement-Supplemental_Table_4.xlsx-TableS3-Unnamed_3; 41380_2026_3662_MOESM2_ESM.xlsx-TableS3-Unnamed_3
Genes (89): ACSL1, ACTL6A, ACTR3, ADAMTS10, AGGF1, AKT1, ALDH9A1, ANTXR1, ASXL1, BEND7, BLCAP, BRD2, CA10, CACNA1C, CDH18, CDYL, CERS3, CTDP1, CTSC, CUBN, CYP2S1, DTX4, FGFR1, FKBP15, FLT3LG, GTF3A, HIF1A, HIP1, HMGN2, HNRNPH1, HNRNPH3, HSF1, KIAA1549, LFNG, LRRN2, LYST, MAST4, MGAT5, MREG, MVB12B, MYO9B, MYRIP, NAGK, NALCN, NDFIP1, NFATC1, NOCT, NPTN, OPCML, OSBPL1A, P4HA2, P4HA3, PAQR4, PCYT1A, PPIB, PRR15L, RANBP3, RHOH, SEMA4B, SFT2D3, SGTA, SH3BP4, SLC2A9, SLC44A3, SLC7A11, SMAP2, SMIM13, SMOC2, SMURF2, SPINDOC, SYN2, TAFA2, TAS2R5, TBC1D22A, TGM4, TKT, TRIM67, TRIM71, TRPM1, TRPV1, TSPEAR, TTC22, TTC39A, TTLL5, UBAP2, UNK, VGLL4, YARS2, ZNF317
